Paper: PMC12822184 (part 3 of 4)
Gene lists read by software from the paper's tables and supplementary files (Rummagene). Names were converted to human gene symbols, whatever the organism studied; row order is not kept.

Column: 13046_2025_3586_MOESM3_ESM.xlsx-NOZ-R_vs_NOZ-Table-1_Differentially_expressed_genes_between_NOZ-R_and_parental_NOZ_cells
Genes (2253): PTGER2, SMPDL3B, BHLHE41, RHBG, IGSF9B, TFF2, SLC13A3, ESAM, BTG1, BEST4, ATF3, MLLT11, COCH, GNG11, CPNE5, PCDHB14, PLPPR2, SERGEF, ZWINT, DHRS2, SEMA5A, DLGAP5, CNTD1, NAT1, HJURP, NEK5, ESM1, SATB2, NASP, TMEM40, SERPINI1, LIF, TMEM151B, NCAPH, TP73, CENPS, ADI1, TEX19, NDUFB3, PAQR6, RGS16, C2orf72, DNLZ, TLR2, CAPN8, ADM2, ZNF821, SYN1, BRCA2, GPER1, PMEL, SLCO2A1, CABP7, POLR2K, THEMIS2, SLF1, YPEL4, CALM3, ASPSCR1, MPZ, TMEM231, KIF20B, IL11, SKIDA1, DUSP5, H1-10, CPXM2, SLC9A8, ARHGAP33, FRMPD3, TMC4, ITGB2, KCNAB3, GCNT1, NPR2, HERPUD1, FHOD3, SLFN11, RUNX1, KREMEN1, CDC42EP5, CFAP184, LDLRAD2, COL4A3, CCND1, SSTR5, SLC1A3, CAB39L, GEN1, CDH24, COL27A1, KRT15, MEA1, PTPRH, ERMP1, TEX52, ODAD3, LRR1, CPA5, SLC25A18, F13A1, PDIA2, PDSS1, NFILZ, RAB31, ZNF558, ITPKC, TMPRSS3, PYROXD1, AFF2, SNPH, ABCG4, SLC15A1, KLK4, SMPDL3A, PCNA, CCDC74B, FBXO16, TINCR, UGT1A4, LNP1, CREBRF, ZMYND10, WDHD1, ACBD7, KCTD11, TMSB15C, BRI3BP, GNAO1, VSTM1, TMPO, IL32, ATP2A3, ADD2, TCTA, H4C14, AGMAT, TPSAB1, RGS9, MAP6D1, TP53AIP1, SHC2, CALML6, BUB1B, SLC35G1, PTHLH, CEP55, DYRK2, GADD45A, HCFC2, WHRN, F2R, CCDC149, LRP2, ZNF717, BEAN1, PRX, LZTS3, KLF4, IL22RA1, SNRPF, TMEM107, KIF4A, FGFBP1, IFT140, BCL11A, CLN6, LCN2, CD55, MLH1, EXO5, ARHGAP22, NUAK1, TPSB2, LEMD1, AURKB, KDM7A, PLCB2, MT3, SLFN5, TMEM176B, RAB39B, ZNF10, COLQ, MLXIPL, NDUFAF8, GOLGA6D, PEDS1-UBE2V1, ZNF326, ATAD5, SLC38A2, MFNG, SPTSSB, CREB5, SLC16A5, FAIM2, LFNG, SDSL, AOC2, CHTF18, LDLRAD4, LRATD1, CPM, CACNG6, PTPRG, COL18A1, SAMD9, POLE4, RASL11B, LKAAEAR1, CHST7, CA9, SUSD2, GOLGA6C, PTGER1, ALPI, MPZL2, CBX4, GARIN2, SAXO6, KCNA2, MRC2, GRIN3B, PCYT1B, RGPD3, COPS3, MAN1A1, TLX1, HID1, NCAPD2, PPP1R1B, SOX30, SARDH, SNRPG, HMGB2, CENPI, CCDC116, RNF112, PLEK, KLK10, FSCN2, RAB33A, GDF15, HEPHL1, BEST2, TSC22D1, TSNAXIP1, TMPRSS9, UROC1, LCN10, MYH7B, KRT13, MYBL1, NOG, SNCB, ZNF467, MCEMP1, SEMA3G, SIX5, AKAP6, FDPS, POLR3GL, CYRIB, CCDC18, ARL4A, NBN, TK1, DGCR6L, CLSPN, SHC4, MAFB, DLGAP3, COX7B2, ABCC2, SPC25, FGF20, NRIP3, DCST2, NOTCH3, RPS26, HPSE, GALNT3, DBF4B, LIPG, CCDC34, INSRR, RBM43, EMC10, MTHFR, CFAP206, CDHR1, ANKRD6, MCM4, ONECUT3, RASGRP3, U2AF2, OBSCN, HCN4, DNMT1, MCM2, CLDN3, IFIT3, ZWILCH, CSPG4, PRIM1, CAPS, RGCC, LOC127933115, SCN3B, CD68, HAO2, ST6GALNAC2, KDM6B, CD6, CHAC2, C11orf71, RTKN2, ACY3, SAMD15, CHST2, WNT10A, ASPM, EDA, SMIM10L2A, AVIL, ARHGEF9, PIF1, ZBTB8B, FAM229B, LZTS1, DSC2, SLC16A4, CA14, SEPTIN9, SYCE2, ARHGEF26, CIB2, C9orf50, RAB43, TPBG, KPNA2, TEDC1, IBTK, FAM111B, CLDN9, CTPS1, ZP1, TBXA2R, ENHO, FGF13, RORC, ERO1A, PDLIM4, FUS, KLK7, ALG10, IL2RA, FIRRM, ZNF185, SYNM, NEK8, MILR1, BRCA1, TRIM73, CCL26, CHRNA6, SAXO4, CDK8, NIBAN1, COL4A1, IL16, HTR1D, CEBPG, GPRIN1, SGK2, DHX9, ALDH16A1, OPN3, RIPPLY3, PPP5C, SYT13, KLF13, IGFN1, CCHCR1, NTN5, GINS1, MMRN2, CDKN1C, GADD45B, ILDR2, SEC31B, H3-7, HCN2, ITGA2, BMF, TAX1BP3, CHAC1, ABTB1, SYT7, EML2, MYH10, CTSV, SSTR3, TRAPPC9, RAB11FIP4, ABLIM2, CYSRT1, LRFN1, FGF23, DNA2, TAGLN3, KLHL31, ZNF714, CEMP1, TMEM200A, KNL1, SSH1, DPF1, SPRYD3, CENPK, KIFC1, CLDN1, PRKG2, LDLR, SLC29A2, CHRNB2, IFT22, GADD45G, ITM2C, CLEC2D, ARG2, SLC17A7, KIF23, ADPRM, IL15RA, CTIF, TACC3, HSD11B1, KLK8, KLK5, PDE1B, LMF2, PPP1R3B, PCDHGB5, SLC45A1, PLB1, SLC16A12, P2RX7, MSH2, HDAC4, BCL2, APBB2, CCND2, CSGALNACT1, NFIL3, IRF2BP2, AHNAK, DNAH10, FBXO5, SLC7A11, PLEKHG1, PYCR3, LRMDA, PKHD1, MIA2, DMBX1, BCL7C, NUSAP1, NKX1-2, RIMS4, EIF4EBP3, CDT1, ZNF391, FGR, POP1, ATXN1, TSNARE1, ANXA8, SNAP25, PPP2R1B, ERBIN, TSSK6, BIRC5, SOCS1, RRAS, CACNA1F, CHRNA7, BCL2L14, C5orf34, TUBB2A, AVPR1B, SLC24A4, CBX1, LDLRAD1, LGR6, COX19, SFT2D3, ELOVL6, FLRT1, POLR2L, C1QTNF3, CD300A, CCDC136, TRIM3, SOX4, DOCK3, PLAAT3, UNC5B, OSGEPL1, SKP2, NPFFR1, CCDC184, IL1B, POLQ, DNAAF11, HSD17B7, TREM1, F10, ZNG1F, DDIT3, A2M, TRIB3, PALM3, LRRC4B, UBXN11, FBXO24, LRRC10B, TSPAN1, FEN1, HKDC1, ARFGEF3, GDAP1, DIAPH2, ZC3H6, CDK18, SIX3, PRSS36, TM6SF2, KCNH3, ZDHHC22, TMEFF1, OLFM2, CCNE1, PAX8, VSNL1, TUBB4B, ZNF215, LRRC15, ATF5, UBE2C, GPX3, TMEM98, GPAA1, SMAD6, XYLB, RAET1L, SERF1A, PAEP, TMEM190, TNFRSF6B, FGFR2, CLIP4, NKX3-1, NDUFS6, ATOH8, PKIB, CEND1, NREP, HHIPL1, NABP1, CPAMD8, SFRP5, CENPS-CORT, TESC, ZNF521, GRB10, SNX9, UBE2T, RSL24D1, TAF9B, COPS8, SUV39H1, AZU1, LSP1, SLC16A14, SH3RF3, CCDC170, BBC3, TMEM265, PDCL3, UCN2, RNASEH2C, GGT1, CALY, STIL, NUP155, ARL6IP1, KIF22, PLBD1, ODAD1, NTSR1, U2AF1, ZP3, BSN, ARRDC4, CCP110, STOM, IL36R, PDGFRL, TNFRSF19, PTAFR, CD8B2, TLE2, CHRND, HLA-DRA, CLIC5, RADIL, SLC27A1, POU3F3, SMIM5, RIDA, C19orf73, BMP6, HROB, CDCA8, HES2, WFDC10B, TFF1, MCM3, FRAS1, DYNC1I1, LGI3, FLVCR2, C1orf167, ALOX5AP, IL37, KLHDC8B, CENPU, PRTN3, NOXA1, THOP1, FGF19, FBLN5, EGR3, NEMP1, IFIT1, LSM3, NPHS1, MATN2, SLC6A9, TCAF2, CCNB2, SESN2, C21orf58, NCAPG, ACOXL, GPR17, IL2RG, TMEM106C, ATP13A2, NIPSNAP2, SPOCK1, LRRC43, ANKRD33B, SATB1, PDGFB, BAHCC1, GPRC5C, HERC5, TMTC2, EML1, CMBL, CD7, CACNA2D4, MID1IP1, SLC15A3, PSMB9, POLR3K, SLC39A8, NT5E, ARHGAP30, MXI1, RASSF2, YPEL2, RNF125, GSN, MACROD1, XRCC2, GJB3, GRK1, HBA2, TTLL6, CRELD2, DDTL, GLDN, FOXN4, ATP12A, ISL1, KCNH2, LIG1, FGFRL1, MRPS6, HBA1, DARS2, ADRA1D, ITGB6, TMPRSS4, ARRDC3, KANK2, NEDD9, PASK, TICRR, C2CD3, SPANXB1, PAGE2B, IGFBP3, FAM124A, IGF2, LSMEM2, FAM107B, DHRS12, CIP2A, PDZD2, CALCOCO1, RAD54B, PPARA, PHLDA1, BNC2, LMF1, ZDHHC12, DOK3, LCTL, SC5D, MND1, HEY2, FGFBP3, CDC7, AP3B2, FANCA, NGFR, GRM8, CACNA1S, ARMCX2, NEDD8-MDP1, NR1D1, LARP1B, MCM8, PBXIP1, PRKAR2B, RBPMS, IL21R, SLC1A5, DRC2, LNX1, H2BC11, MYO7B, IL20RB, PHYKPL, SYT1, C3, MPIG6B, HCST, DHH, WFDC3, GPR160, XG, RASL11A, ZNF775, GABRR2, KRTAP3-1, PPDPF, TRAF1, EMX1, STRIP2, OLIG1, NPAS1, DBX1, SOSTDC1, ERI1, NPAS2, SYNPO, MCM5, ESPN, SLC22A3, PCK1, TIPE3, ICA1, CLMN, FGD1, CRYBG1, FAM156B, SYNE4, CCRL2, SHCBP1, PRICKLE2, SIRT5, HOXD8, SHPK, MRPS11, ADARB2, COXFA4L2, APOBR, RFC3, PLEKHD1, TAMALIN, FBF1, STOX1, DNAJA1, CRB2, RHBDF2, AUH, TEX22, ANXA3, LILRA2, GAMT, HOMER2, TBC1D3I, SLC43A2, NTM, KLHL13, GAL3ST1, PIP5KL1, ZNF214, OIP5, LYPD1, C1QTNF1, P2RY11, ACSM3, H2BC17, FOXM1, IGFL2, CAP2, TNFSF13, PARP9, VEPH1, RDM1, LYRM9, PDK4, FIBCD1, DACT3, MACC1, GRAPL, CCNB1, FGD5, ZNF469, DSN1, SFXN5, RGS5, WNT10B, GBX2, TIMELESS, ENDOU, VAT1L, ASF1B, ABCG1, EXO1, KIZ, IGF1R, FNDC5, CYP51A1, DIRAS2, LPCAT2, CTSH, RAD21L1, NCAPG2, PCDHB9, CMPK2, CCNI2, PTP4A3, HCRTR1, ROBO4, DNAJB4, CCL24, CDC45, CDC25A, ITGA1, AZIN2, COBLL1, LHB, IMMP2L, FANCM, EGLN3, CHRM5, HSD11B1L, CDK1, SPON1, KCNE3, WNT8B, UPK3B, DNAJA4, LRIG3, NAPA, PRRX2, TREX2, CENPP, TMEM140, MMP28, HBP1, TNFAIP8, GAL, SKA1, PKMYT1, HAT1, CCDC33, GET1-SH3BGR, LGI4, SGO1, STC1, APLP1, PALD1, APOBEC3D, BMP8B, ZNF37A, DUSP13A, GDA, WBP2NL, IGDCC4, AR, SAA1, KIF18B, GALNT8, AGAP1, TP53, H2AX, CCDC74A, CACNB1, LIN54, PSAT1, ARHGAP19, SPAG4, LPL, FAM229A, TSC22D3, GGACT, PRSS35, FGF21, MANEAL, HYLS1, POLD3, PRRX1, TOP2A, PCP2, PROB1, TLR6, TRAIP, ITGB8, KRT17, INHBC, NXNL2, LPXN, RFX8, SKA2, NCAM1, NLRC3, LIMS3, ALX4, GLP1R, APBB1, DAAM2, MMP11, NSG1, HAUS8, ECM1, HK2, PSAPL1, ZNF682, SMYD3, GTF3C6, SLF2, RHBDD1, CXCR6, KRT86, SACK1E, ALKAL2, AHNAK2, CORO1A, MX1, IRF8, AKR1C2, STMN1, STON2, MORN2, UFD1, PRUNE2, COX6B2, TMC1, ROPN1L, SLC6A16, HASPIN, CACNB4, TMEM61, TTBK1, MGST1, CIMAP3, TCEA3, KLHDC1, AANAT, KLF12, CYP4F3, ZNF497, DBR1, TUBB4A, B4GALNT3, PIK3IP1, PLK3, WRAP53, AKNA, COX8A, TDRD12, GRAP, LCP2, S100P, PSG1, ARHGAP32, P4HA3, SCAPER, SASS6, SCUBE3, NEK10, ADAMTS19, CAPN3, IL12RB2, XBP1, PCSK5, DMC1, LTB4R, KIF14, ELAPOR1, GINS4, CCDC183, TTK, ALDOC, FFAR4, CKLF-CMTM1, AKAP19, RHBDL3, FBLN1, GNG7, PRAG1, DZIP1L, SUSD4, P2RX1, BTBD16, ANK1, SPATA12, ALG6, CLMP, DPYSL5, SORCS2, HMGCS1, DMGDH, NCALD, SEPHS1, ZNF530, EPSTI1, DNHD1, RAB9B, ZBP1, CHURC1-FNTB, PRDM16, WDR62, ADAMTSL2, HELLS, DDR1, HSP90AA1, CKAP2L, ITGB4, PBLD, E2F5, LOXL2, ABCA4, SPA17, INCENP, CBX5, BRMS1L, CDCA2, SDK1, PCDHB13, CAMK1, KRT38, DNAJB9, SFXN3, INHA, OTULINL, SYTL2, PXMP2, RGS11, VWA5A, SORL1, MYC, HPCAL1, BHLHE40, C1orf115, CFAP74, ITGA10, CENPA, H2AZ2, NMU, ATP8A1, IER3, PYCR1, ATP8B1, CALB2, KYAT1, AMOTL1, GNG2, MICAL2, C1orf116, FAM86B1, NACAD, MYO1E, MAD2L1, CCDC14, ARSD, GPX5, KIF5A, SYDE1, WIPI1, CTSO, CDC25C, CCDC180, SLC43A3, RMI1, HSPH1, TLE1, FAM169A, ALS2CL, ERCC6L, WNT9A, CMTM3, VENTX, JPH3, TMEM151A, ABTB3, CACNG4, DLEC1, FAM78A, LAMP3, RASGRP1, SNRNP25, FAM13A, PAH, INSYN1, DNAH1, KICS2, GAB3, P4HA1, NT5C1A, H2AC25, SLC1A2, THBS3, RASA4B, C1QTNF2, APLNR, BACH2, FOXL1, CHST15, PRC1, SPATA18, SLC2A4RG, SMIM39, GALNT18, RANBP1, G0S2, TTLL1, C3orf80, LRRC17, BIRC3, JAKMIP1, ATF7-NPFF, SLCO4A1, CDKN2C, NDUFB9, ZNF114, SCD, BICRAL, ZCWPW2, RFTN1, POLA2, SFXN2, ZBED2, RASL10A, SCG3, GPR55, IRAG1, SERPINE1, GCAT, TKT, MICOS10, CHAF1A, EHMT2, PBK, SSX2IP, RFC2, CDC6, KL, ITGAE, B3GALT5, PCLAF, RFC5, DTX4, CEL, HOXC6, IZUMO4, PNPLA7, GMNN, DHCR7, IQGAP3, HENMT1, TPM1, TPH1, RLBP1, KCNC1, KIF15, KLK1, PARD3, KCTD18, CDA, FANCD2, TLE4, PBX1, LTK, PPM1J, CAPN5, IFRD1, H6PD, FSBP, FAAH2, CLTB, RBCK1, CCDC77, H2BC18, TEX15, DZIP3, ANKH, PPFIBP2, LOC400499, TMC6, CLEC11A, POLR2F, GINS3, TNC, BUB1, SMURF2, ZNF512B, DEPTOR, TCEAL3, SLC7A10, PRR11, SLC39A10, ARSG, S1PR5, SAAL1, THAP10, NDC80, ISG15, AMN1, LIMS4, FAM133A, PHOSPHO1, SIVA1, LOXL3, LCE1E, PGAM2, TONSL, FHIT, DUSP6, PLPPR3, RAD51, GNLY, LENG9, RAB37, ST6GAL1, HAS2, POP7, XYLT1, ADRA2C, KISS1R, SRPX2, ST3GAL1, NCF2, TMEM139, TYMS, RRM2, SDK2, SOX2, SPMAP2, THEM5, CEP135, PSD3, NEK2, IL2RB, HYAL1, CLIP2, CACNA1E, RTP3, CFL1, SMIM1, NUDC, CEBPB, DUSP15, FLT1, RASA4, PLCL2, DACT2, LOC128031837, ISG20, SULT1A3, PTPRN2, TBX1, JUN, PPP1R15A, MMP17, TRPV6, SERPINA3, CST4, CCNA2, DDX60L, NCAPD3, GPR25, SOX18, SAT1, DDX60, PRAP1, NFASC, TNFSF10, SMO, NPNT, KRT81, BCL11B, LAMB3, PIWIL4, IGLON5, GSTCD, ERAP2, MT1X, CDC20, KBTBD8, SLC35D1, POLE2, TRAPPC6A, SKA3, GEMIN8, MYL6, NOTUM, OSGEP, BEX2, CGNL1, TMEM14A, C3AR1, ABCA3, HECTD2, NRGN, TRPM8, FGF18, TPSD1, TENM1, TNS1, NRROS, GTSE1, ESPL1, ATG16L2, ATP2C2, CXCL14, ZNF860, NAT16, FABP5, SLC4A8, RAD51C, BCL2L12, SP110, ITGA5, CLYBL, SOX8, INKA1, TVP23C, GPD2, APOBEC3B, NRN1, SHMT1, OXCT1, DCK, BRIP1, CENPH, ANGPTL4, PRSS33, FOXQ1, GOLGA6L7, LIMS1, MT1A, SLC35F3, ODC1, NDRG1, RACGAP1, ACTL8, FAM156A, SYT12, DUSP8, LRRCC1, MANSC4, MYO15B, SMIM32, KIT, CGN, H1-0, KCNJ1, MUC2, INSIG1, ESCO2, TNFSF14, TPX2, FOXRED2, RIBC1, TMEM120A, ARHGAP11A-SCG5, TSHZ3, MATK, NOS3, TROAP, MYLK4, SLC26A8, CCDC146, NUF2, SERPINB8, GREP1, GPR119, ZNF331, RAD54L, SYT2, C1QTNF5, NR4A2, NMB, SYNE3, H2AC6, TUBA1B, PIPOX, NECTIN4, DDAH1, CRYBG2, DNMT3B, MELK, SLIT1, SULT1A2, RDH5, SLC8A3, TSHZ2, AK7, WDR77, SP140L, HOXC5, BDKRB2, STUM, PARP1, SLC1A1, SYT15, ARSI, SLC8A2, SERINC5, MCF2L, XDH, BOLA3, USP18, NWD1, SLC52A1, ADCY4, USH1C, ERICH5, GALNT6, BRD8, NRM, SLC30A10, ANGPTL2, S100A14, FGF3, HMGCR, IFITM1, DDX11, RRM1, NAA40, SEPTIN3, INSL3, LPCAT4, ATP6V1E2, HMGCS2, BLM, HSPA2, PIK3AP1, POLE, APLN, RTN4RL1, CD58, DDIT4L, CD33, JRK, SLC25A10, MNS1, ERN1, TMEM178A, KIF21B, CARS1, CNTN2, CENPM, LMNTD2, PGK1, ADAMTS9, NEIL3, NOL12, CCN1, SLC38A1, NTN1, ENTREP2, NPIPA5, KLF5, APOL2, E2F8, HBE1, ABCA1, LIMCH1, OSBPL5, TMEM255B, CALHM3, PRR19, GTF2IRD1, KCNH8, DNAJC9, SPANXN5, XKR5, MAPT, FYN, TEDC2, OAS3, RFESD, FANCB, BEND6, DPY19L2, SOX1, EXOG, NME1, SLC4A5, PTH1R, MROH7, CKS1B, SCARA3, HNRNPA3, DDIT4, LYPD3, CREG2, EPHA4, KLHL14, RNF128, TNIK, KLK3, MAP1B, GABRQ, LYNX1, SCN4A, MAGEB6, CPA4, MORN3, MOB3A, PSMC3IP, DKK4, HS3ST3B1, MVP, CR2, NRG4, TRIB2, ANG, TXNIP, CDKL3, MYCBP, MMP19, VDAC3, CADM1, FAM178B, GNB3, TCP11L2, PSTPIP1, KRCC1, SLC5A10, HS3ST3A1, AGPAT4, PAM, PCED1B, KRT5, SERPINA1, MAP1LC3B2, BACE2, DLGAP1, PACSIN1, ARMH1, ASB16, DBP, THSD1, KLF6, C18orf54, PAG1, JAG1, AURKC, MSX1, CNTLN, GALNT9, MVD, RFWD3, SHD, OGFRL1, GPRIN2, CCNB1IP1, GSTA4, LRRC46, DONSON, ATP5MC1, AARS2, PKN3, ATP6V0E2, AK9, RIBC2, LTBP4, KLF11, FAABTP, FGD3, TMEM150A, NEURL1B, ANXA8L1, TSLP, LRRC32, RECQL4, FOXA2, EFNA4-EFNA3, MPDU1, GPR35, MTBP, BORCS8, SERPINA5, SORBS2, HAUS1, SYCP2, CDCA5, ZSCAN31, CACNA1B, KIRREL2, MAFF, ZNF581, DTYMK, GARIN1A, SULT2B1, CCN3, MSMO1, BARX2, FHIP1A, MARK1, UHRF1, KLK11, PRPH, SLC5A3, KLF7, TELO2, LCP1, ORC1, SNTB1, TCF19, NEURL3, HAAO, ARHGEF38, DBH, TIPIN, OR2M3, TTYH1, VANGL2, CHN2, LOC128125814, SNRPC, SMIM14, KIF4B, HMGB1, CTSE, PLD1, MYBPC2, PTCH1, EPHX2, CNN3, SSC5D, BTBD19, LEPR, LIAT1, SESTD1, VWA2, ZNF618, PDE4C, LRATD2, FNDC11, FBXW10B, E2F2, REEP1, MUC12, APAF1, MPP2, ASNS, DAB2, TRIM5, BAMBI, TRIP13, SAXO3, PAQR8, SPRY1, IQCN, ZNF442, TICAM2, LYPD5, MYLK, C1QL1, ZNF713, CATSPERZ, PRTFDC1, TCOF1, EDN3, LYG2, BKGD, UBC, SMPD1, NRXN2, MAML3, ZNF438, GOLGA6L2, CLIC3, CKAP2, PROCR, AP1S3, PRELID3A, TNS4, DORIP1, SYTL3, COL6A1, RCBTB2, CA11, SH3KBP1, ZBTB20, WSCD1, PECAM1, PIDD1, UBXN10, C1orf53, GFRA3, AMDHD1, KIF2C, EMP1, PRKCB, PRR15, GRM2, BRME1, AKAP5, SPOCK2, DTL, CCDC15, CACNA1H, DYNC2I2, IL36G, KCNS2, CDH13, TNFRSF18, LRRC75A, CHLSN, BATF, TMEM59L, CAVIN2, EME1, AARS1, MEGF6, MUC16, EPAS1, MXD3, EPB41L4A, PADI3, LRRC40, CCNE2, NEXN, PROX2, GPRASP2, ARHGAP45, KIF24, CHST3, SLC7A1, C3orf70, CENPF, PLA2G4C, LRIG1, KCNG1, DHFR, LMNB2, SPMIP1, DHRS11, ARHGAP25, MINDY4, BFSP1, FAM184A, PSD2, ANKRD63, POP5, SCN5A, SLC2A3, PARD3B, FBXL20, CEMIP, PRIMA1, ZNF397, SAC3D1, FZD10, SECTM1, POU2F2, TM4SF5, IRX3, LURAP1L, CASTOR1, PDGFA, KLHL24, MATN3, CACNA1C, MYL9, TMEM158, DOCK11, MEFV, CAMK1D, PCLO, MOK, SDHAF4, NPR1, PKD1L2, TOPBP1, INHBE, GPA33, NOSTRIN, IFI30, TREM2, FGF9, ARPC4-TTLL3, CLDN4, MFAP3L, FANCG, PCSK9, TTC29, NIPAL1, FAM111A, MAGI2, DYNLT4, ZDHHC9, NBPF6, MYBL2, AMN, SLC5A1, ASIC4, PTGIR, ACRBP, APOL1, IL3RA, ABCC3, KRT75, GPR137C, FUT2, PLK1, PSG11, MAML2, DLX6, MCTP1, ADRA1B, PLEKHG4B, SLC25A35, PRIM2, KIF11, CENPN, KRT39, NABP2, LSM5, SKAP1, ERRFI1, MKI67, TRMT9B, RPA3, ENTPD8, HSPE1, TUBB, ANKRD24, ACOX2, DKK3, TUBA1C, RAB39A, OTUD1, SENP1, KCNJ11, AQP3, JAK3, TRIM45, RBPMS2, PCDHGA4, FHL1, CIMAP1B, KCNMA1, UCN, SAA2, CNIH3, IRS1, MUC4, TNNT2, ALPK1, LOC124903372, AS3MT, SREBF2, PPP1R35, CALML3, PGBD5, ATF4, ACADL, ADAM23, PPIL6, MAT1A, TENM4, HAPLN2, MUC20, RPS6KA2, ACVRL1, SAMM50, ILDR1, ZNF233, ALDH1L1, WNT11, CEACAM21, B4GALNT4, BRWD3, SIAH2, CYP26A1, RAD51AP1, ETFBKMT, EPS8L3, IFITM10, TMC8, ISM1, RNASE1, ZNF724, GPR3, POPDC1, MEOX1, CYP24A1, RAD18, SLC2A1, CBLB, GAA, DEPP1, ERFE, PROZ, CDK5, TERT, KLF9, EPPK1, MAP1A, SEMA3B, BMERB1, GUCA1B, SEMA4G, SPSB4, E2F7, CBFA2T3, ARHGAP9, CCDC150, MUC21, EHF, KRTAP5-1, FBXO43, DUSP9, SLIT3, SLC39A11, USP25, GINS2, EFNA5, SPRY4, IFIT2, ZNF25, ANKRD29, HOXC12, KCNN1, MYOM1, ASPDH, PRDX2, MAGEA2, COL6A3, IGFLR1, RNASE4, ZC3H11B, MERTK, TFDP1, BEST1, TNXB, SECISBP2, CABLES2, CFL2, PTPN22, FPGT-TNNI3K, SLC44A2, CTH, GOLGA8H, SLC16A9, CCNF, LY6G5B, KIF20A, CAMK2N1, PIMREG, ATAD2, CCDC92B, KRT6B, KCNG3, COMMD4, ATP2B2, DEPDC1B, SLC26A5, ISLR, COPZ2, PSMD2, MEGF11, GABRP, JOSD2, GPR20, ADORA1, CPNE8, PCBP3, PPFIA4, ASL, CBY2, MAGIX, TACSTD2, DISP2, PHLDB2, SYNE1, DISP3, SASH3, PATJ, NHLRC4, SEC61A2, LHX2, S100A9, CIT, STMND1, ITGAX, KLHL3, PGC, PLCB1, KCNJ5, NCAPH2, FAM3B, VEGFA, LRCOL1, MKX, XPNPEP2, TUBA4A, ABHD10, FAM20C, CDCA3, FANCI, TMA7, ANKRD37, STRC, PITPNC1, ATP8A2, CD163L1, SMCO2, CENPW, NXPH3, STC2, ZNF516, ANAPC15, RNF213, USB1, AMOT, PDXP, CHRFAM7A, SPAG5, LARGE2, SHC1, CNTFR, ZNF695, RAB7B, FPR3, OXTR, CAPN12, CNIH2, XPOT, EGR2, GPRASP3, SMTNL2, QPRT, TTF2, SERHL2, PMFBP1, MBNL3, ZNF519, C5, ENC1, SEPTIN5, UCP2, ZNF862, LAMB2, SPC24, PPIH, CPEB2, NIPAL4, CLEC18C, PTPN7, HMGN2, N4BP3, RBAK-RBAKDN, ALYREF, GALNT16, TP53I3, PRKCA, NAB2, SLCO4C1, PADI1, RXFP4, NTNG2, SMC1A, MGLL, MAP3K15, RAP2B, CAMKK1, CADPS, HERC6, PPARD, TNIP1, PDK2, CDK15, PSMC3, DSCC1, HEATR4, MFSD2A, SCYL3, GCNT2, ZNF341, PSORS1C2, FOXJ1, FUT1, TMEM121, PLXNA2, DZIP1, CFAP157, MMS22L, COLEC10, VMAC, TSPAN33, ALCAM, H2BC26, MCM10, PFKFB4, SYK, B3GALT4, TMC5, EFNA3, LAMA5, TIAM2, PLAT, ACER2, DDIAS, ZNF678, APP, ASS1, TRIM71, TNFRSF14, MIF4GD, KIAA0513, MYO15A, PRDM12, ADAMTS17, GAREM2, TBL1X, UFSP1, CENPO, DYNC2I1, SIGLEC6, NLRP1, WDR76, CRYAB, PDE11A, ICMT, GLI1, GABRD, HVCN1, RSPH1, ZNF878, ZFAND1, FRMD4B, TSPAN32, KIF26B, UBR7, SPATA33, RNASEH2A, ACSS2, IGFBPL1, CRYL1, CA12, SAMHD1, NTF3, VSIG10L, BATF3, KLHDC7B, ANXA1, AADAT, KRT71, B3GALNT1, GRIK4, USH1G, PLCH2, BANF1, GBE1, CHAF1B, UBAP2L, AP2S1, CMKLR2, NT5DC2, GOLGA6A, MTMR8, VWA5B2, LAMC3, SMC2, CRYBA2, KATNAL1, PLIN2, MAPK8IP2, SRPX, GFY, NUP62CL, BAIAP3, ETNPPL, ADGRB1, MDH1B, TNFRSF10C, SCART1, SPDL1, KCNA6, RAB15, THBS1, PDCD1, PARP2, ANO4, ACTL10, ANPEP, KANK4, CEACAM19, TAP2, BICDL2, BMP4, SLC11A1, RPA1, LRRC55, KRT6A, ULBP1, NSMF, LMNB1
